Paper: PMC6981191
Source: Rummagene, which extracts columns of genes from supplementary tables. Genes are given as human symbols even where the study used another organism, and not in the table's order.

Column: 41598_2020_58109_MOESM1_ESM.docx-0-Unnamed_0
Caption: ELISA kits used in the study are listed in Supplementary Table **2**  Supplementary Table 2
Genes (5): MMP13, MMP2, MMP3, MMP9, TIMP1
